Paper: PMC7323713
Gene lists read by software from the paper's tables and supplementary files (Rummagene). Names were converted to human gene symbols, whatever the organism studied; row order is not kept.

Column: peerj-08-9294-s007.xlsx-Table_S4-Table_S4_Number_of_high-confidence_SVs_in_ESCC_List_of_genes_with_frquency_more_than_3_except_TP63_FHIT_and_ERC2
Caption: after collecting the samples. The clinico-pathological data are available in the Table 1 and **Table S1**  Tables S1–11  Click here for additional data file
Genes (43): NEGR1 LRRC4C KIAA0825 CNTN5 CSMD1 LRP1B DST CDKAL1 SDK1 CHODL KLHL5 IMMP2L EYS CDH13 WWOX GNAQ DIAPH3 TTC28 ROBO2 RAPH1 ASTN2 ERC2 KLF5 ERBB4 TP63 NAALADL2 ANKS1B ASCC3 LPP NCKAP5 MDGA2 GPR39 GPHN KCNB2 PARD3 PDE4D SHANK2 ERC1 MACROD2 FOXP2 UNC5D BAZ1A FHIT

Column: peerj-08-9294-s007.xlsx-Table_S6-Unnamed_1
Caption: after collecting the samples. The clinico-pathological data are available in the Table 1 and **Table S1**  Tables S1–11  Click here for additional data file
Genes (10): CTTN PPFIA1 FGF19 LTO1 SHANK2 FGF4 CCND1 FADD ANO1 FGF3

Column: peerj-08-9294-s007.xlsx-Table_S6-Unnamed_2
Caption: after collecting the samples. The clinico-pathological data are available in the Table 1 and **Table S1**  Tables S1–11  Click here for additional data file
Genes (19): RAB11FIP1 EIF4EBP1 ADGRA2 NSD3 FGFR1 PLPP5 LSM1 ZNF703 BRF2 BAG4 LETM2 TACC1 ASH2L DDHD2 ERLIN2 PLPBP GOT1L1 STAR ADRB3

Column: peerj-08-9294-s007.xlsx-Table_S6-Unnamed_3
Caption: after collecting the samples. The clinico-pathological data are available in the Table 1 and **Table S1**  Tables S1–11  Click here for additional data file
Genes (141): KNG1 SLC51A DCUN1D1 RPL39L AHSG CLDN16 MFN1 ATP13A3 MUC4 ACAP2 TBL1XR1 DVL3 LRRC15 ST6GAL1 EHHADH RTP2 LPP THPO RUBCN LRCH3 EIF4G1 UBXN7 OPA1 EIF4A2 C3orf70 RNF168 ECE2 PIGZ IGF2BP2 NDUFB5 TFRC ACTL6A USP13 HES1 XXYLT1 MCCC1 NAALADL2 P3H2 FYTTD1 TBCCD1 PLAAT1 PIK3CA NCBP2 APOD ATP13A5 ETV5 CAMK2N2 POLR2H GNB4 PIGX LSG1 EIF2B5 B3GNT5 ADIPOQ EPHB3 SST PAK2 AP2M1 LAMP3 MAP6D1 FAM131A KCNMB2 MELTF DNAJB11 TMEM207 TM4SF19 PYDC2 HTR3E SENP2 DLG1 CCDC50 TRA2B FXR1 LIPH MRPL47 TMEM41A MB21D2 KCNMB3 CHRD TTC14 ZNF639 DYNLT2B UTS2B KLHL6 SOX2 ABCC5 MAGEF1 CPN2 ZDHHC19 RFC4 HTR3C FGF12 RTP4 FETUB GP5 YEATS2 SENP5 MAP3K13 BDH1 CCDC39 NRROS ABCF3 MCF2L2 VWA5B2 TP63 SMCO1 PEX5L MASP1 ATP11B ALG3 PARL CRYGS CLCN2 CEP19 OSTN ZMAT3 MUC20 FBXO45 BCL6 PSMD2 RPL35A HRG DNAJC19 DRC9 TMEM44 PPP1R2 RTP1 PCYT1A CLDN1 IL1RAP TPRG1 GMNC ATP13A4 KLHL24 TNK2 VPS8 WDR53 LMLN HTR3D FAM43A DGKG

Column: peerj-08-9294-s007.xlsx-Table_S7-Unnamed_2
Caption: after collecting the samples. The clinico-pathological data are available in the Table 1 and **Table S1**  Tables S1–11  Click here for additional data file
Genes (85): NPY5R MSMO1 CCDC110 TRAPPC11 FAT1 CBR4 FAM149A NPY1R CYP4V2 TRIM61 CEP44 ANXA10 UFSP2 KLHL2 TRIML2 VEGFC PRIMPOL TKTL2 ACSL1 CFAP96 TRIML1 AADAT AGA TMEM192 CASP3 CLDN22 HELT HPF1 TMA16 ADAM29 ENPP6 NEK1 ASB5 NEIL3 SPOCK3 GK3 ING2 DUX4 DDX60 MTNR1A PDLIM3 HAND2 LRP2BP RWDD4 WWC2 SPCS3 IRF2 CLDN24 WDR17 RAPGEF2 FRG1 FRG2 PALLD GALNTL6 SPATA4 ANKRD37 GPM6A NAF1 HMGB2 GLRA3 DCTD TLR3 FBXO8 CPE TLL1 SNX25 SLC25A4 KLKB1 DDX60L ZFP42 MFAP3L FSTL5 CLCN3 SAP30 STOX2 HPGD CDKN2AIP SH3RF1 CFAP97 SORBS2 F11 SCRG1 GALNT7 TRIM60 CENPU

Column: peerj-08-9294-s007.xlsx-Table_S7-Unnamed_5
Caption: after collecting the samples. The clinico-pathological data are available in the Table 1 and **Table S1**  Tables S1–11  Click here for additional data file
Genes (60): OCLN RNF180 RGS7BP NSA2 ZNF366 UTP15 NLN HEXB MRPS27 SERF1B SLC30A5 TRAPPC13 MAST4 TRIM23 CARTPT TMEM174 GTF2H2C HTR1A CCDC125 FOXD1 ADAMTS6 MAP1B GCNT4 FAM169A ENC1 TAF9 CDK7 PTCD2 ARHGEF28 CWC27 ERBIN TMEM171 BTF3 NAIP CENPK SMN2 MARVELD2 MCCC2 CD180 GTF2H2C_2 FCHO2 ANKRD31 RAD17 SREK1IP1 SHISAL2B TNPO1 SGTB KGD4 SREK1 ANKRA2 SMN1 PIK3R1 GTF2H2 CENPH LRRC70 PPWD1 CCNB1 BDP1 GFM2 SERF1A

Column: peerj-08-9294-s007.xlsx-Table_S8-Table_S8_Results_of_Drug-Gene_interactions_analysis_using_DGIdb_Target_genes_were_altered_by_Copy_Number_Alterations_in_ESCC
Caption: after collecting the samples. The clinico-pathological data are available in the Table 1 and **Table S1**  Tables S1–11  Click here for additional data file
Genes (67): ACSL1 FADD MSMO1 THPO CLCN2 IRF2 PIK3CA PLPBP HTR1A TNK2 BDH1 CASP3 SLC25A4 NEK1 SMN1 NPY5R VEGFC CARTPT FGF3 OCLN AADAT HTR3D ACTL6A CDKN2A HTR3E HTR3C PIK3R1 CCND1 NPY1R ETV5 APOD NDUFB5 ANO1 MAP3K13 PSMD2 KNG1 P3H2 MCCC1 PAK2 KCNMB2 SSTR1 CPE BCL6 F11 ADRB3 EHHADH EIF4EBP1 FGFR1 FGF4 ECE2 DGKG GLRA3 CDK7 EPHB3 SST TLR3 HES1 ABCC5 HEXB KLKB1 ADIPOQ HPGD KCNMB3 PCYT1A MTNR1A CLCN3 MCCC2

Column: peerj-08-9294-s007.xlsx-Table_S9-Table_S9_Results_of_Drug-Gene_interactions_analysis_using_DGIdb_Target_genes_were_affected_by_SNVs_in_ESCC
Caption: after collecting the samples. The clinico-pathological data are available in the Table 1 and **Table S1**  Tables S1–11  Click here for additional data file
Genes (212): SLC2A1 PAK5 NEIL1 EPHA5 TGFB3 SLC30A8 ALDH7A1 KCNG3 SLIT1 CPT2 SPHK1 NRG3 FGB CACNA1G CAMP COL3A1 RB1 MRGPRX1 PTPRF PPP1R13L BRAF GRID1 PLOD3 MINK1 LAMA3 PDE7A CUBN SLC23A1 ACAN NT5E ERBB3 FBXW7 HLA-B MGAM CACNA1B DAOA EPHA7 ATP8A1 KCNV2 GABRG1 MET SLC19A3 SDF4 VCAN RYR2 WARS2 ITPR3 NARS2 PDK2 COL24A1 TRPM6 HCAR1 FGFR2 ADAMTS1 KCNH2 EPHB6 FLOT1 CYP3A7 F11 PRKAA1 MUC16 NPC1L1 AVPR1A LRP2 COL6A6 XRCC1 IL17RA TACR3 XRCC3 CACNA2D1 SLC16A1 XPO1 TP53 NPR2 PIK3C2A ABL1 EPHB3 CNTFR NNT RARB PLAU CSPG4 PSMD8 JAK2 PDE11A LRP1 ADCY2 COL1A2 COL18A1 PROZ FOLH1 PTK2B F5 NRP1 RAMP3 NPY1R PSME4 WEE1 SHH PTK2 IL2RB CALCRL GRIA4 NDUFB10 TBP CYP2D6 LPA ITGB6 GRM8 IL21R TAOK3 ATR IGSF10 ACSS2 MED1 SOAT2 TCN1 TAOK2 POR ATM ISYNA1 HRAS GANC TUBA3D HTR1E HMOX1 DRD4 B3GAT1 PMEL TFAP2A DSG1 SCN9A PDXDC1 HPSE PIK3R1 ITGAX WNK1 FAS COL5A1 WRN XPNPEP1 CCL21 PTCH1 MTOR CPD COL6A3 RICTOR EPRS1 GNAI1 COL4A3 NOTCH1 KARS1 SLC9A3 FUBP1 TNFRSF1A TEC WARS1 IPO13 MEX3C GABRG2 THBD KCNQ5 IDO1 FOXO1 FASN NALCN LAMA2 SLC12A3 HTR5A MTR NF1 BAZ2B COL4A1 KCNT2 DTYMK UBA3 IDE PIK3CA PDF PIK3CD APOB KMT2D AOC3 TLR3 ACADSB SLC10A1 PSMA3 COL11A2 GOT2 FCGR3A NR1H2 EEF2 UMOD P4HB NFE2L2 NOS1AP SCN1B GRIN3A MAP4K5 ANXA3 KLKB1 KCNN2 CSNK1A1 KCNJ2 SLCO1B3 MC4R RBL1 A2M EP300 NMNAT3 CTNNB1 NID1

Column: peerj-08-9294-s007.xlsx-Table_S10-Table_S10_Results_of_Drug-Gene_interactions_analysis_using_DGIdb_Target_genes_were_affected_by_SVs_in_ESCC
Caption: after collecting the samples. The clinico-pathological data are available in the Table 1 and **Table S1**  Tables S1–11  Click here for additional data file
Genes (147): KCNN3 CACNA2D2 FANCC WRAP53 AMPD1 CACNG3 CDKN2A KCNT1 CD58 CASK ITPR1 TP53 GMDS ATP2A3 ANGPT1 PDE2A GLS ITGAV BCHE FARS2 CDK6 ACACA ASIC2 ESRRG GPR39 PDE4D SCN1A TGFBR1 JAK2 PRKDC BRCA2 DTNBP1 BIRC2 TACR1 VAMP1 CACNA1C KCNMB4 NOTCH1 GNAQ GRM8 GRB2 CDS1 CPQ NTRK2 PARD3B RAPGEF4 WWOX MTAP TXK ITPR3 MGA LAMA3 COL11A1 GABRB1 SLC16A7 MRTFA RPTOR ADK GRIN2A IL7 SRPK2 AKR1C1 RICTOR CHRM3 SCN9A NLGN1 PCSK1 SLC5A1 HTR2C SBF2 GPHN COL4A5 PLCG2 CDKN2B LRP1B CPT1A KDM7A GRIK2 NDUFB5 NPSR1 NGF TXNDC12 DOCK10 PRMT8 RUSC1 CAMK1D EPHA5 RYR3 SELP GHR MMP20 ERBB4 PDE7A KCNH8 ADAM17 ITPR2 KCNB2 PBRM1 PRKCA PLIN3 PTPN4 PLCL1 FTL RAD52 BLVRA PRKCH NUBPL HIBCH CDK14 GLRB NADSYN1 COL4A3 CARD9 HPSE ACAN MYLK PDGFD LRP2 PRKG1 MAP3K10 RB1 PRKD1 ANO1 SLK DSCAM ITGAL PIK3C2G PPP1CC PTGER3 PTDSS1 ATP2A2 KDM4C UPP2 MAP3K5 RFC1 FHIT PTPRB UST ACVR1 NTRK3 LSS FIP1L1 EPHA7 DCP1B IL1R1 PTPRD GC

Column: peerj-08-9294-s007.xlsx-Table_S11-Unnamed_1
Caption: after collecting the samples. The clinico-pathological data are available in the Table 1 and **Table S1**  Tables S1–11  Click here for additional data file
Genes (95): TUBA3D HRAS SST GABRG1 FAS CCND1 SSTR1 SCN1A NTRK3 HTR1E ATR BRAF SLC5A1 PRKAA1 GRM8 ADRB3 TP53 CACNA1B GABRG2 CACNA2D1 PLAU CHRM3 CACNA1G ATM FGFR1 GABRB1 TACR3 PRKCA JAK2 SCN9A NR1H2 PTK2 BCHE PTGER3 EML4 RARB HTR2C NFE2L2 GRIN3A ABL1 KCNQ5 GRIK2 APOB SLC2A1 HEXB TACR1 MTOR DRD4 PIK3C2G MET HTR5A GRIN2A CACNA2D2 PIK3CD PIK3C2A AVPR1A CPT2 DTYMK ANO1 CDK7 ADK MC4R COL4A5 PDE4D PRKCH FCGR3A NTRK2 ITGAV FGFR2 KCNN2 NF1 ERBB3 GLRA3 RB1 GLRB MTNR1A GNAQ CDKN2A PRKD1 BRCA2 KCNH2 CYP2D6 ERBB4 CACNA1C SLC12A3 CALCRL NOTCH1 PIK3CA ADAM17 CDK6 NT5E TGFBR1 GRIA4 ITGAL HTR1A
